Source: Rummagene, which extracts columns of genes from supplementary tables. Genes are given as human symbols even where the study used another organism, and not in the table's order.

Genes (24): ACADVL ETV7 GLUD1 HKDC1 MAPK12 MYL10 NME1 PIK3R4 PLXNA2 PPP3R1 PRKACA PTPRB RAB30 RAD17 RPS6KC1 SNRK SRCAP TCP1 TEAD1 TIMP2 TOR1B WNK3 ZBTB17 ZNF232
Column: 12864_2024_10508_MOESM4_ESM.xlsx-Sheet1-Unnamed_1013

Genes (24): ACOT12 FEZF2 GLUL HLTF MAPK14 MYL4 NME7 PIKFYVE PLXNA4 PPP6C PRKACB PTPRD RAB31 RAD50 RPS6KL1 SNRNP200 SRL TDG TEAD4 TIRAP TOR2A WNK4 ZBTB24 ZNF239
Column: 12864_2024_10508_MOESM4_ESM.xlsx-Sheet1-Unnamed_1014

Genes (24): ACVR1B FHL3 GMDS HMGCR MAPKAPK5 MYL9 NOS1 PIM2 PLXNB1 PPT1 PRKAG1 PTPRE RAB33A RAD51 RRAGA SOAT1 SRP54 TEC TERF1 TJP2 TOX3 WNT1 ZBTB25 ZNF248
Column: 12864_2024_10508_MOESM4_ESM.xlsx-Sheet1-Unnamed_1015

Genes (24): ADCY6 FOXA1 GMPS HSP90AB1 MDN1 MYLIP NOS2 PIM3 PLXNB3 PPTC7 PRKAG2 PTPRF RAB37 RAD51B RRAGB SPAST SRPK2 TEK TERF2IP TMBIM6 TP53BP2 WNT10A ZBTB32 ZNF3
Column: 12864_2024_10508_MOESM4_ESM.xlsx-Sheet1-Unnamed_1016

Genes (24): AFG2A AKT2 FOXA3 GNAI1 HSP90B1 MMAB MYO9A NOTCH2 PIP4K2A PLXNC1 PRCP PRKAG3 PTPRG RAB38 RAD51D RRAGD STK10 TERT TESK1 TMEM106B TP63 WNT11 ZBTB39 ZNF300
Column: 12864_2024_10508_MOESM4_ESM.xlsx-Sheet1-Unnamed_1017

Genes (24): AFG2B ATAD1 FOXC2 GNAI3 HSPA6 MSH4 MYOF NOTCH3 PIP4K2B PMS1 PRDX6 PRKCA PTPRJ RAB39A RAD54B RRAS2 STK11 TESK2 TET1 TMEM127 TP73 WNT16 ZBTB48 ZNF319
Column: 12864_2024_10508_MOESM4_ESM.xlsx-Sheet1-Unnamed_1018

Genes (24): ATP13A2 FOXJ2 GNAL HSPD1 MVK MYT1L NPEPL1 PIP4K2C PMS2 PREP PRKCB PTPRK RAB3B RAD54L RRM1 SPEG STK17A TET3 TEX14 TMTC4 TPCN1 WNT2 ZBTB7B ZNF322
Column: 12864_2024_10508_MOESM4_ESM.xlsx-Sheet1-Unnamed_1019

Genes (24): ATP1A3 FOXK2 GNAO1 HEMK2 ILK MYO1F NPEPPS PIP5K1A PMVK PREPL PRKCD PTPRM RAB3C RALA RTCA SPG7 STK17B TFAP2A TGFBR1 TNFAIP3 TPCN2 WNT2B ZBTB8B ZNF329
Column: 12864_2024_10508_MOESM4_ESM.xlsx-Sheet1-Unnamed_1020

Genes (24): ATP2A2 FOXS1 GNAS IRAK1 NADK2 NANOS1 NPLOC4 PIP5K1B PNCK PRKCE PRPF8 PTPRN RAB40C RALB RTCB SPHK1 STK24 TFAP2B TGFBR2 TNFRSF1B TPD52 WNT3 ZFP90 ZNF333
Column: 12864_2024_10508_MOESM4_ESM.xlsx-Sheet1-Unnamed_1021

Genes (24): BAG1 GATA1 GNAT3 IRAK3 NAPEPLD NAT10 NPNT PIP5K1C PNP PRKCH PRSS12 PTPRN2 RAB43 RAN RUNX1 SPO11 STK26 TFAP2C TGM2 TNIP1 TPD52L1 WNT4 ZGPAT ZNF34
Column: 12864_2024_10508_MOESM4_ESM.xlsx-Sheet1-Unnamed_1022

Genes (24): BCS1L GFI1B GNL2 IRAK4 NAXE NEK4 NQO2 PIP5KL1 PNPLA3 PRKCI PRSS16 PTPRO RAB5C RAP1A RUNX2 SRC STK3 TFAP2D THG1L TNKS2 TPK1 WNT5A ZIC1 ZNF35
Column: 12864_2024_10508_MOESM4_ESM.xlsx-Sheet1-Unnamed_1023

Genes (23): BRSK1 GMEB1 GNL3L KIF15 NBR1 NR1D1 PKDCC POPDC2 PRKCQ PRSS2 PTPRQ RAB6A RAP1B RUNX3 SRCAP STK31 TFAP2E TIE1 TNNI3 TPPP WNT5B ZIC4 ZNF354A
Column: 12864_2024_10508_MOESM4_ESM.xlsx-Sheet1-Unnamed_1024

Genes (24): CAMK1 GNPTAB GPS2 KIF1A NCALD NR1D2 NRBP1 PKMYT1 POR PRKCZ PRSS22 PTPRR RAB6B RAP2C RUVBL1 SRL STK32A TFCP2L1 TK2 TNPO1 TPR WNT6 ZNF10 ZNF358
Column: 12864_2024_10508_MOESM4_ESM.xlsx-Sheet1-Unnamed_1025

Genes (24): CARNS1 GNS HAND1 KIF22 NCS1 NR1H2 NTPCR PKN2 PPARD PRKD1 PRSS23 PTPRS RAB7A RAPGEF4 RYK SRP54 STK32B TFDP2 TKFC TNPO3 TPST1 WNT7A ZNF133 ZNF362
Column: 12864_2024_10508_MOESM4_ESM.xlsx-Sheet1-Unnamed_1026

Genes (24): CCT3 GOT1 HDGFL2 KIF23 NDUFS7 NR1H4 NUBP2 PKN3 PPCDC PRKDC PRSS33 PTPRT RAB7B RARS2 SAMHD1 SRPK2 STK32C TFE3 TLK1 TNS2 TRA2B WNT7B ZNF134 ZNF382
Column: 12864_2024_10508_MOESM4_ESM.xlsx-Sheet1-Unnamed_1027

Genes (24): CCT4 GOT2 HDGFL3 KIF24 NEBL NR1I2 OXSR1 PLCL1 PPIP5K1 PRKG1 PRSS35 PTPRU RAB8A RASEF SAR1A STK10 STK33 TFEB TLK2 TOLLIP TRADD WNT8A ZNF143 ZNF384
Column: 12864_2024_10508_MOESM4_ESM.xlsx-Sheet1-Unnamed_1028

Genes (24): CCT5 GPC1 HES2 KIF27 NECAB1 NR2C1 P2RX2 PLCL2 PPIP5K2 PRKG2 PRSS36 PTPRZ1 RAB8B RASL10A SARS2 STK11 STK35 TFEC TNIK TOM1L1 TRAF1 WNT8B ZNF165 ZNF404
Column: 12864_2024_10508_MOESM4_ESM.xlsx-Sheet1-Unnamed_1029

Genes (24): CCT7 GPD2 HES3 KIFC2 NEIL1 NR2C2 P2RY1 PLK2 PPT1 PRKN PRSS37 QPCT RAB9A RASL10B SBK1 STK17A STK36 TGIF1 TNK2 TOM1L2 TRAF4 WNT9A ZNF175 ZNF526
Column: 12864_2024_10508_MOESM4_ESM.xlsx-Sheet1-Unnamed_1030

Genes (23): CDK11B GPHN HES7 KIFC3 NEIL2 NR2E3 PANK2 PLK3 PRKAA2 PRKX PRSS50 QSOX1 RAB9B RASL11A SCYL2 STK17B STK39 THAP1 TOP2A TRAF5 WNT9B ZNF18 ZNF558
Column: 12864_2024_10508_MOESM4_ESM.xlsx-Sheet1-Unnamed_1031

Genes (23): CDK17 GPN1 HIF3A LATS1 NEIL3 NR2F2 PASK PLOD1 PRKACA PRMT3 PRSS53 RABGEF1 RABL3 RASL11B SCYL3 STK24 STK4 THAP12 TOP2B TRAIP WRNIP1 ZNF180 ZNF565
Column: 12864_2024_10508_MOESM4_ESM.xlsx-Sheet1-Unnamed_1032

Genes (24): CHD4 GPR119 HNF4A LCK NEK6 NR3C1 PDK1 PLOD2 PRKACB PRMT5 PRSS56 RABGGTA RAC1 RASL12 SEPHS1 STK26 STK40 THAP3 TOPORS TOR2A TRIM21 XCL1 ZNF197 ZNF575
Column: 12864_2024_10508_MOESM4_ESM.xlsx-Sheet1-Unnamed_1033

Genes (23): CHD8 GPR12 HOXA11 LIG4 NELL1 NR3C2 PEX1 PLPBP PRKAG1 PRMT6 PRSS57 RAC2 RAD18 RBKS STK3 STKLD1 THAP5 TOR1AIP1 TP53RK TRIM23 XIAP ZNF213 ZNF579
Column: 12864_2024_10508_MOESM4_ESM.xlsx-Sheet1-Unnamed_1034

Genes (24): CHTF18 GPR31 HOXA4 LIMK1 NELL2 NR4A2 PEX6 PLXNA1 PRKAG2 PRMT8 PRSS58 RAD17 RASSF2 RECQL5 SGK1 STK31 STRADA THAP6 TOR1AIP2 TPK1 TRIM29 YWHAB ZNF219 ZNF599
Column: 12864_2024_10508_MOESM4_ESM.xlsx-Sheet1-Unnamed_1035

Genes (23): CIITA GPT2 HOXA7 NEURL1 NR4A3 PHKG1 PLXNA2 PRKAG3 PRMT9 PRSS8 RAD50 RBX1 REM1 SGK2 STK32A STRADB THAP7 TP73 TRAP1 TRIM37 ZNF202 ZNF23 ZNF614
Column: 12864_2024_10508_MOESM4_ESM.xlsx-Sheet1-Unnamed_1036

Genes (23): CKMT1A GRAMD1B HOXB3 NEURL1B NR5A1 PIM1 PLXNA4 PRKAR1A PRPF19 PRTN3 RAD51 RC3H1 RERG SHPRH STK32B STYK1 THAP9 TPCN2 TRIB1 TRIM4 ZNF232 ZNF623 ZP3
Column: 12864_2024_10508_MOESM4_ESM.xlsx-Sheet1-Unnamed_1037

Genes (24): ADPRHL1 CLK3 GRAMD2A HOXB7 LONP1 NEURL3 NR5A2 PKLR PLXNB1 PRKAR1B PRP4K PSEN1 RAD51B RC3H2 RERGL SIK1 STK32C SUCLA2 THRA TPR TRIB2 TRIM41 ZNF239 ZNF672
Column: 12864_2024_10508_MOESM4_ESM.xlsx-Sheet1-Unnamed_1038

Genes (24): AGAP2 CLK4 GRHPR HOXC10 MAP2K1 NF1 NR6A1 PKN1 PLXNB3 PRKAR2A PRPS1 PSEN2 RAD51D RCE1 REV3L SIK3 STK33 SUCLG2 THRAP3 TPRKB TRIM23 TRIM55 ZNF248 ZNF691
Column: 12864_2024_10508_MOESM4_ESM.xlsx-Sheet1-Unnamed_1039

Genes (23): CLP1 GRIN2B HOXC12 MAP3K12 NFS1 NRAP PLK1 PLXNC1 PRKAR2B PRPSAP1 PSMB10 RAD54B RCHY1 RFC1 SIL1 STK35 SWAP70 THRB TRADD TRIM62 TRIO ZNF3 ZNF692
Column: 12864_2024_10508_MOESM4_ESM.xlsx-Sheet1-Unnamed_1040

Genes (24): ALS2CL CRYM GRIN3A HOXC13 MAP3K5 NFU1 NRDC PLXNA3 PMS1 PRKCA PRTFDC1 PSMB11 RAD54L REN RFC2 SIRT1 STK36 SYK TIAL1 TRAF1 TRIM68 TRIT1 ZNF300 ZNF7
Column: 12864_2024_10508_MOESM4_ESM.xlsx-Sheet1-Unnamed_1041

Genes (24): APBA3 DDX17 GRK2 HOXC6 MAP3K6 NFX1 NRP1 PLXND1 PMS2 PRKCB PSAP PSMB4 RALA RFC4 RFWD3 SIRT2 STK39 SYN1 TIGD2 TRAF4 TRIM72 TRPM6 ZNF319 ZNF76
Column: 12864_2024_10508_MOESM4_ESM.xlsx-Sheet1-Unnamed_1042

Genes (24): APH1A DDX23 GRK3 HOXC8 MAP4K1 NFXL1 NRP2 PMVK PRKAA1 PRKCD PSAT1 PSMB6 RALB RFC5 RHBDD1 SIRT4 STK4 SYN2 TIGD3 TRAF5 TRIM8 TRPM7 ZNF322 ZNF768
Column: 12864_2024_10508_MOESM4_ESM.xlsx-Sheet1-Unnamed_1043

Genes (24): APOA2 DDX27 GRK4 HOXD11 MAPK12 NID1 NSD1 PNCK PRKCE PRKD2 PSKH1 PSMB7 RAN RFK RHBDD2 SIRT5 STK40 SYN3 TIGD4 TRAP1 TRIML1 TTBK1 ZNF329 ZNF786
Column: 12864_2024_10508_MOESM4_ESM.xlsx-Sheet1-Unnamed_1044

Genes (24): APOC2 DDX28 GRK5 HOXD12 MAPK14 NID2 NSD2 PNP PRKCH PRKD3 PSMC1 PSTK RAP1A RHBDD3 RHEB SIRT7 STKLD1 TAOK1 TINF2 TRIB1 TRIML2 TTBK2 ZNF333 ZNF821
Column: 12864_2024_10508_MOESM4_ESM.xlsx-Sheet1-Unnamed_1045

Genes (24): APOC4 DDX39A GRM7 HOXD13 MAPKAPK5 NIM1K NSD3 PNPLA3 PRKCI PSMC2 PSMC4 PTAR1 RAP1B RHBDF2 RHEBL1 SLC22A4 STRADA TAOK3 TIPARP TRIB2 TRIP10 TTF2 ZNF34 ZNF853
Column: 12864_2024_10508_MOESM4_ESM.xlsx-Sheet1-Unnamed_1046

Genes (24): ARFGAP2 DDX4 GSDMA HSF1 MDN1 NIN NSF POLA1 PRKCQ PSMC5 PSMC6 PTDSS1 RAP2C RHBDL1 RHOA SLC22A5 STRADB TARS2 TLR8 TRIM21 TRPA1 TTK ZNF35 ZNF891
Column: 12864_2024_10508_MOESM4_ESM.xlsx-Sheet1-Unnamed_1047

Genes (24): ARHGAP35 DDX46 GSDMB HSF5 MMAB NINL NSMCE1 POLR1B PRKCZ PSMD14 PSTPIP2 PTGES RAPGEF4 RHBDL2 RHOB SLFN11 STYK1 TBCK TLX1 TRIM37 TRPC6 TTLL9 ZNF354A ZSCAN10
Column: 12864_2024_10508_MOESM4_ESM.xlsx-Sheet1-Unnamed_1048

Genes (24): ARHGAP39 DDX51 GSDMD HYAL2 MSH4 NKD1 NSMCE2 POLR2B PRKD1 PSMD7 PTK2 PTK2B RARS2 RHBDL3 RHOBTB1 SLK SUCLA2 TCP1 TLX2 TRIM68 TRPM8 TUBA4A ZNF358 ZSCAN25
Column: 12864_2024_10508_MOESM4_ESM.xlsx-Sheet1-Unnamed_1049

Genes (24): ARHGEF1 DGKQ GSK3B IRF2BP2 MVK NLK NT5C1A POLR2D PRKDC PSPH PTK7 PXK RASEF RHOBTB3 RIOK1 SMARCA1 SUCLG2 TDG TLX3 TRIM72 TRPV4 TUBAL3 ZNF362 ZSCAN30
Column: 12864_2024_10508_MOESM4_ESM.xlsx-Sheet1-Unnamed_1050

Genes (23): ARHGEF15 DHFR GSN JADE1 MYO1F NLN NT5C2 POPDC2 PRKG1 PTEN PYGL RAD51C RASL10A RHOD RIOK2 SMARCA4 SWAP70 TEC TMPO TRIML1 TSC2 TUBB1 ZNF382
Column: 12864_2024_10508_MOESM4_ESM.xlsx-Sheet1-Unnamed_1051

Genes (23): AZIN2 DHX16 GSPT1 JUNB NADK2 NME1 NT5C3A POR PRKG2 PTER QPCT RAD54L2 RASL10B RHOG RIOK3 SMARCA5 SYK TEK TNFAIP3 TRIML2 TSN TWF1 ZNF384
Column: 12864_2024_10508_MOESM4_ESM.xlsx-Sheet1-Unnamed_1052

Genes (23): B3GAT3 DHX29 GSPT2 KAT6A NAT10 NME7 NT5DC1 PPARD PRKX PTP4A1 QPRT RAF1 RASL11A RHOH RIOX1 SMARCAD1 SYN1 TESK1 TNP1 TRIP11 TTK TXK ZNF404
Column: 12864_2024_10508_MOESM4_ESM.xlsx-Sheet1-Unnamed_1053

Genes (23): BAG1 DHX34 GSR KAT7 NEK4 NOS1 NT5DC3 PPCDC PRODH2 PTP4A2 QTRT2 RASL11B RECQL RHOJ RIPK1 SMARCAL1 SYN2 TESK2 TOP1 TRIP4 TXNRD1 TYK2 ZNF451
Column: 12864_2024_10508_MOESM4_ESM.xlsx-Sheet1-Unnamed_1054

Genes (22): BCL10 DHX38 GSS KLF1 NOS2 NT5E PPIP5K1 PRP4K PTPA RABGEF1 RASL12 RET RHOQ RIPK2 SMC1A SYN3 TEX14 TOP1MT TRPC1 TYR TYRO3 ZNF526
Column: 12864_2024_10508_MOESM4_ESM.xlsx-Sheet1-Unnamed_1055

Genes (23): BRCC3 DHX57 GSTM3 LHX8 NOTCH2 NRBP1 NUAK2 PPIP5K2 PRPS1 PTPDC1 RABGGTA RBKS RHOT1 RIMKLB RIPK4 SMC1B TAOK1 TGFBR1 TOP2A TRPV4 TYROBP UBA1 ZNF558
Column: 12864_2024_10508_MOESM4_ESM.xlsx-Sheet1-Unnamed_1056

Genes (22): BST2 DMPK GTF2B NOTCH3 NTPCR NUBP1 PRIM1 PSAP PTPMT1 RAD18 RECQL5 RHOU RIPK3 RLIM SMC2 TAOK3 TGFBR2 TOP2B TSC2 TYRP1 UBA2 ZNF565
Column: 12864_2024_10508_MOESM4_ESM.xlsx-Sheet1-Unnamed_1057

Genes (22): BYSL DNAH1 GTF2F2 NPEPL1 NUBP2 NUCB2 PRKAA2 PSAT1 PTPN1 RASSF2 REG3G RHOV RMND5A RNASEL SMC3 TARS2 TGM2 TOP3A TSPAN14 TYW5 UBA6 ZNF575
Column: 12864_2024_10508_MOESM4_ESM.xlsx-Sheet1-Unnamed_1058

Genes (22): CABP5 DNAJA4 GTF2H2 NPEPPS NUDT13 OXSR1 PRKACA PSKH1 PTPN11 RBKS REM1 RIMKLA RMND5B RNGTT SMC5 TBCK THG1L TOP3B TSPAN15 UAP1 UBE2A ZNF576
Column: 12864_2024_10508_MOESM4_ESM.xlsx-Sheet1-Unnamed_1059

Genes (22): CACNG6 EARS2 GTF2H3 NPLOC4 NUDT16 P2RX2 PRKACB PSMC1 PTPN13 RBX1 RERG RIOK1 RNF103 RUVBL2 SMCHD1 TCP1 TIE1 TOPORS TSPAN17 UBASH3B UBE2B ZNF579
Column: 12864_2024_10508_MOESM4_ESM.xlsx-Sheet1-Unnamed_1060

Genes (22): CCAR2 ENTPD4 GTPBP1 NPNT NUDT19 P2RY1 PRKAG1 PSMC2 PTPN14 RC3H1 RERGL RIOK2 RNF11 SCYL1 SMG1 TDG TK2 TOX TSPAN33 UBE2C UBE2G2 ZNF599
Column: 12864_2024_10508_MOESM4_ESM.xlsx-Sheet1-Unnamed_1061

Genes (22): ENTPD5 GTPBP10 NQO2 NUDT5 ODAD3 PANK2 PRKAG2 PSMC6 PTPN18 RC3H2 RFC1 RIOK3 RNF111 SELENOO SNRK TEC TKFC TOX2 TSPAN5 UBE2D2 UBQLN1 ZNF614
Column: 12864_2024_10508_MOESM4_ESM.xlsx-Sheet1-Unnamed_1062

Genes (22): CCDC88A EPHA8 GTPBP4 NR1D1 NUDT7 PASK PRKAG3 PSTK PTPN20 RCHY1 RFC2 RIPK1 RNF113A SIK2 SNRNP200 TEK TLK1 TOX3 TTC28 UBE2D4 UBQLN2 ZNF623
Column: 12864_2024_10508_MOESM4_ESM.xlsx-Sheet1-Unnamed_1063

Genes (22): CCL21 ERCC2 GTPBP8 NR1D2 NUDT8 PDE4A PRKAR1A PTGES PTPN21 REV3L RFC4 RIPK2 RNF115 SMC4 SOAT1 TESK1 TLK2 TP53BP1 TUBA4A UBE2E2 UBQLN4 ZNF672
Column: 12864_2024_10508_MOESM4_ESM.xlsx-Sheet1-Unnamed_1064

Genes (23): CCL22 ERN2 GTSF1L MADD NR1H2 NUP153 PDK1 PRKAR1B PTK2 PTPN22 RFC5 RFK RIPK4 RNF123 SORD SRXN1 TESK2 TNIK TP63 TULP3 UBE2E3 UCK2 ZNF691
Column: 12864_2024_10508_MOESM4_ESM.xlsx-Sheet1-Unnamed_1065

Genes (23): CCL25 FARSA GUCA1B MAFG NR1H4 OC90 PEX1 PRKAR2A PTK7 PTPN23 RFK RFWD3 RIT1 RNF128 SPAST STK16 TEX14 TNK2 TP73 TYSND1 UBE2F UGDH ZNF692
Column: 12864_2024_10508_MOESM4_ESM.xlsx-Sheet1-Unnamed_1066

Genes (23): AFG2A CCL26 FGR GUCY1A2 MAMSTR NR1I2 OGFOD1 PEX6 PRKAR2B PTPA PTPN3 RHEB RIOK1 RMI1 RNF13 STK25 TGFBR1 TOP2A TRIM24 UBC UBE2G2 UGP2 ZNF7
Column: 12864_2024_10508_MOESM4_ESM.xlsx-Sheet1-Unnamed_1067

Genes (23): AFG2B BLTP3A CCNA2 FMO1 GUCY2C MED1 NR2C1 OGFOD2 PHKG1 PRKCA PTPN4 PYGL RHEBL1 RIOK2 RND1 RNF130 STK38 TGFBR2 TOP2B TRIM33 UBE2A UBE2H ZNF76
Column: 12864_2024_10508_MOESM4_ESM.xlsx-Sheet1-Unnamed_1068

Genes (23): BLTP3B CCNO FMO3 GUCY2D MED13 NR2C2 OGFOD3 PIM1 PRKCB PTPN5 PYROXD1 RHOA RIOK3 RND2 RNF135 SPEG STK38L TGM2 TOR2A TRPS1 UBE2B UBE2I ZNF768
Column: 12864_2024_10508_MOESM4_ESM.xlsx-Sheet1-Unnamed_1069

Genes (23): CCNT1 G6PD GUF1 MED19 NR2E3 OIP5 PKLR PRKCD PTPN9 QRSL1 RHOB RIOX1 RND3 RNF138 SPG7 SUPV3L1 THG1L TP53RK TSHZ1 UBE2C UBE2K ULK1 ZNF786
Column: 12864_2024_10508_MOESM4_ESM.xlsx-Sheet1-Unnamed_1070

Genes (22): CCNT2 GAPDH MED20 NR2F2 OIT3 PKN1 PRKCE PTPRA QSOX1 RHOBTB1 RIPK1 RNF139 RNLS SPHK1 TAOK2 TIE1 TPK1 TSHZ3 UBE2D4 UBE2R2 UPB1 ZNF821
Column: 12864_2024_10508_MOESM4_ESM.xlsx-Sheet1-Unnamed_1071

Genes (23): CD70 GAPDHS GYG1 MED21 NR3C1 OMA1 PLK1 PRKCH PTPRB RAB10 RHOBTB3 RIPK2 RNF14 ROCK1 SPO11 TAP2 TK2 TRAP1 TSN UBE2J1 UCK1 UPP1 ZNF853
Column: 12864_2024_10508_MOESM4_ESM.xlsx-Sheet1-Unnamed_1072

Genes (23): CDC20 GATC HABP2 MED30 NR3C2 OPTN PLXNA3 PRKCI PTPRD RAB12 RHOD RIPK4 RNF141 ROCK2 SRC TDRD12 TKFC TRIB1 TSNAX UBE2K UCK2 UPP2 ZNF891
Column: 12864_2024_10508_MOESM4_ESM.xlsx-Sheet1-Unnamed_1073

Genes (23): CDC37 GCLC HACL1 MED4 NR4A2 OSGEPL1 PLXND1 PRKCQ PTPRE RAB14 RHOG RLIM RNF144A ROR1 SRCAP TLK1 TNK1 TRIB2 TTC5 UBE2W UHMK1 USH1G ZSCAN10
Column: 12864_2024_10508_MOESM4_ESM.xlsx-Sheet1-Unnamed_1074

Genes (23): CDK5R1 GRK1 HADH MED6 NR4A3 OTOF PRKAA1 PRKCZ PTPRF RAB15 RHOH RMND5A RNF144B ROR2 SRL TLK2 TOR1A TRIM23 TWIST2 UBE3D ULK1 USP2 ZSCAN25
Column: 12864_2024_10508_MOESM4_ESM.xlsx-Sheet1-Unnamed_1075

Genes (23): CDK5R2 GRPEL2 HADHA MED8 NR5A1 OTOL1 PRKD1 PRKD2 PTPRG RAB17 RHOJ RMND5B RNF149 ROS1 SRP54 TNIK TOR3A TRIO UBOX5 UBP1 ULK2 USP4 ZSCAN30
Column: 12864_2024_10508_MOESM4_ESM.xlsx-Sheet1-Unnamed_1076

Genes (22): CDKN1A GSK3A HAGH MEIS3 NR5A2 OTUD7A PRKD3 PRKDC PTPRJ RAB19 RHOQ RNF103 RNF150 RP2 SRPK2 TNK2 TRIT1 TRPM4 UBQLN1 UBTF ULK4 UXS1
Column: 12864_2024_10508_MOESM4_ESM.xlsx-Sheet1-Unnamed_1077

Genes (22): CDKN1B GUK1 HAO1 MEOX2 NR6A1 OVOL2 PRKG1 PSMC4 PTPRK RAB1A RHOT1 RNF11 RNF152 RPS6KA1 STK10 TOP2A TRPM6 TSSK1B UBTFL1 UCHL1 UPF1 VAPB
Column: 12864_2024_10508_MOESM4_ESM.xlsx-Sheet1-Unnamed_1078

Genes (21): CDKN2D HAO2 HIPK4 MIER2 NRAP P3H1 PRKG2 PSMC5 PTPRM RAB20 RHOU RNF111 RNF157 RPS6KA2 STK11 TOP2B TRPM7 TSSK4 UGT1A6 UHRF2 VCP
Column: 12864_2024_10508_MOESM4_ESM.xlsx-Sheet1-Unnamed_1079

Genes (22): ARK2C BLTP3A CERS1 HBB HKDC1 MNT NRDC P3H2 PRKX PSTPIP2 PTPRN RAB21 RHOV RNF113A RPS6KA3 STK17A TOR2A TSSK6 TTBK1 UNCX VEGFD VPS4B
Column: 12864_2024_10508_MOESM4_ESM.xlsx-Sheet1-Unnamed_1080

Genes (22): CHML HBE1 HLTF MPND NRP1 P4HA1 PRMT5 PTK2B PTPRN2 RAB22A RIMKLA RNF115 RNF168 RPS6KA4 STK17B TP53RK TTBK2 TUT1 ULK1 UPF1 VIL1 VRK1
Column: 12864_2024_10508_MOESM4_ESM.xlsx-Sheet1-Unnamed_1081

Genes (22): CIB1 HBQ1 HMGCR MXD3 NRP2 P4HA2 PRODH2 PTPRO PXK RAB23 RIOK1 RNF123 RNF169 RPS6KA5 STK24 TPK1 TTF2 TWNK UNC13D UPF2 VIM VRK2
Column: 12864_2024_10508_MOESM4_ESM.xlsx-Sheet1-Unnamed_1082

Genes (22): CLPS HCAR2 HPGD MYF6 NSD1 P4HA3 PROM1 PTPRQ RAB26 RAD51C RIOK2 RNF128 RNF170 RPS6KA6 STK26 TRAP1 TTK UBA3 UNC5C UQCRB VPS25 VRK3
Column: 12864_2024_10508_MOESM4_ESM.xlsx-Sheet1-Unnamed_1083

Genes (22): CLPSL2 HCK HSP90AB1 NEUROD4 NSD2 PADI1 PROM2 PTPRR RAB27A RAD54L2 RIOK3 RNF13 RNF180 RPS6KB1 STK3 TRIB1 TTLL9 UBE2L3 URI1 USF3 VPS41 VWA8
Column: 12864_2024_10508_MOESM4_ESM.xlsx-Sheet1-Unnamed_1084

Genes (22): CNPPD1 HCN1 HSP90B1 NFAT5 NSD3 PADI2 PRP4K PTPRS RAB27B RAF1 RIPK1 RNF130 RNF182 RPS6KB2 STK31 TRIB2 TUBA4A UBE2T USP13 VAX1 VPS4B WARS2
Column: 12864_2024_10508_MOESM4_ESM.xlsx-Sheet1-Unnamed_1085

Genes (22): CNTF HDAC1 HSPA6 NFYC NSF PADI3 PRPS1 PTPRT RAB28 RECQL RIPK2 RNF135 RNF183 RPS6KC1 STK32A TRIM23 TUBAL3 ULK3 USP2 VAX2 VPS9D1 WEE1
Column: 12864_2024_10508_MOESM4_ESM.xlsx-Sheet1-Unnamed_1086

Genes (22): COMMD1 HDAC2 HSPBP1 NKX2-1 NSMCE1 PADI4 PRTFDC1 PTPRU RAB29 RET RIPK4 RNF138 RNF187 RPS6KL1 STK32B TRIO TUBB1 USP25 VCAN VPS4A VWA2 WEE2
Column: 12864_2024_10508_MOESM4_ESM.xlsx-Sheet1-Unnamed_1087

Genes (22): CST11 HDAC3 HSPD1 NKX3-1 NSMCE2 PADI6 PSAT1 PTPRZ1 RAB2A RIMKLB RIT1 RNF139 RNF19A RRAGA STK32C TRIT1 TWF1 USP37 VDR WDR54 WNK1 WNK2
Column: 12864_2024_10508_MOESM4_ESM.xlsx-Sheet1-Unnamed_1088

Genes (21): CST7 HDAC4 IDH3A NKX6-2 NT5C1A PAH PSKH1 PXYLP1 RAB30 RIPK3 RND1 RNF14 RNF19B RRAGB STK33 TRPM6 TXK USP6NL VEZF1 WHRN WNK3
Column: 12864_2024_10508_MOESM4_ESM.xlsx-Sheet1-Unnamed_1089

Genes (21): CST8 HDAC5 ILK NOC2L NT5C2 PAM PSMC1 RAB10 RAB31 RNASEL RND2 RNF141 RNF2 RRAGD STK35 TRPM7 TYK2 USP7 VRTN WNK4 WRN
Column: 12864_2024_10508_MOESM4_ESM.xlsx-Sheet1-Unnamed_1090

Genes (21): CSTL1 HDAC6 IRAK1 NPAS1 NT5C3A PAMR1 PSMC2 RAB12 RAB33A RND3 RNF144A RNF214 RNGTT RRAS2 STK36 TTBK1 TYRO3 UTRN VSX2 WRN WRNIP1
Column: 12864_2024_10508_MOESM4_ESM.xlsx-Sheet1-Unnamed_1091

Genes (21): CTSH HDAC7 IRAK3 NR1I3 NT5DC1 PAN3 PSMC6 RAB14 RAB37 RNF144B RNF217 ROCK1 RRM1 RUVBL2 STK39 TTBK2 UBA1 VAPB WBP2 WRNIP1 WWTR1
Column: 12864_2024_10508_MOESM4_ESM.xlsx-Sheet1-Unnamed_1092

Genes (21): CX3CL1 HDAC8 IRAK4 NR2E1 NT5DC3 PAPOLA PSTK RAB15 RAB38 RNF149 RNF220 ROCK2 RTCA SCYL1 STK4 TTF2 UBA2 VCL WDHD1 XDH XRCC2
Column: 12864_2024_10508_MOESM4_ESM.xlsx-Sheet1-Unnamed_1093

Genes (21): CYTH3 HDAC9 KIF15 NR2F1 NT5E PAPOLG PTCH1 RAB17 RAB39A RNF150 RNF25 ROR1 RTCB SELENOO STK40 TTK UBA6 VCP WDR48 XIAP XRCC6
Column: 12864_2024_10508_MOESM4_ESM.xlsx-Sheet1-Unnamed_1094

Genes (21): DENND4B HDC KIF1A NR2F6 NUAK2 PAPPA2 PTK2 RAB19 RAB3B RNF152 RNF26 ROR2 RUNX1 SIK2 STKLD1 TTLL9 UBE2A VPS9D1 WDR77 XPA XYLB
Column: 12864_2024_10508_MOESM4_ESM.xlsx-Sheet1-Unnamed_1095

Genes (21): DEPDC5 HELQ KIF22 NRL NUBP1 PARK7 PTK7 RAB1A RAB3C RNF157 RNF38 ROS1 RUNX2 SMC4 STRADA TUBA4A UBE2B VRK1 WIZ XPNPEP1 YARS2
Column: 12864_2024_10508_MOESM4_ESM.xlsx-Sheet1-Unnamed_1096

Genes (21): ARK2C DGKQ HELZ KIF23 NUCB2 OVOL1 PARN PTPA RAB20 RAB40C RNF41 RP2 RUNX3 SOAT2 STRADB TUBAL3 UBE2C VRK2 WRN XPNPEP3 YES1
Column: 12864_2024_10508_MOESM4_ESM.xlsx-Sheet1-Unnamed_1097

Genes (21): DIS3 HELZ2 KIF24 NUDT13 PARP1 PATZ1 PYGL RAB21 RAB43 RNF168 RNF43 RPS6KA1 RUVBL1 SRXN1 STYK1 TUBB1 UBE2D2 VRK3 WRNIP1 XRN2 YTHDC2
Column: 12864_2024_10508_MOESM4_ESM.xlsx-Sheet1-Unnamed_1098

Genes (21): DMPK HENMT1 KIF27 NUDT16 PC PHF10 PYROXD1 RAB22A RAB5C RNF169 RNF6 RPS6KA2 RYK STK16 SUCLA2 TWF1 UBE2D4 WBP1L WT1 YARS2 ZRANB3
Column: 12864_2024_10508_MOESM4_ESM.xlsx-Sheet1-Unnamed_1099

Genes (21): AARS2 DNAJB1 HEPH KIFC2 NUDT19 PCCA PHF12 QRSL1 RAB23 RAB6A RNF170 RNFT1 RPS6KA3 SAMHD1 STK25 SUCLG2 TXK UBE2E2 WDCP XPA YIPF6
Column: 12864_2024_10508_MOESM4_ESM.xlsx-Sheet1-Unnamed_1100

Genes (21): ABCB10 DNAJB4 HEPHL1 KIFC3 NUDT5 PCDH1 PHOX2A QSOX1 RAB26 RAB6B RNF180 ROCK1 RPS6KA4 SAR1A STK38 SWAP70 TYK2 UBE2E3 WDR43 XPC YWHAB
Column: 12864_2024_10508_MOESM4_ESM.xlsx-Sheet1-Unnamed_1101

Genes (21): ABCB6 DNAJC24 HERC2 LATS1 NUDT7 PCDH10 PIAS3 RAB10 RAB27A RAB7A RNF182 ROCK2 RPS6KA5 SARS2 STK38L SYK TYRO3 UBE2F WDR45 XRCC2 YWHAQ
Column: 12864_2024_10508_MOESM4_ESM.xlsx-Sheet1-Unnamed_1102

Genes (21): ABCB8 EVI5L HFM1 LCK NUDT8 PCDH11X PITX3 RAB12 RAB27B RAB7B RNF183 ROR1 RPS6KA6 SBK1 SULT2A1 SYN1 UBA1 UBE2G2 WDR70 XRCC6 YWHAZ
Column: 12864_2024_10508_MOESM4_ESM.xlsx-Sheet1-Unnamed_1103

Genes (21): ABCC10 FAF2 HGD LIG4 NUP153 PCDH12 PKN1 RAB14 RAB28 RAB8A RNF187 ROR2 RPS6KB1 SCYL2 SUPV3L1 SYN2 UBA2 UBE2H WDR76 XRN2 ZBTB16
Column: 12864_2024_10508_MOESM4_ESM.xlsx-Sheet1-Unnamed_1104

Genes (21): ABCC3 FARP2 HHIP LIMK1 OC90 PCDH15 PLSCR1 RAB15 RAB29 RAB8B RNF19A ROS1 RPS6KB2 SCYL3 SYN3 TAOK2 UBA6 UBE2I WDTC1 YAP1 ZBTB2
Column: 12864_2024_10508_MOESM4_ESM.xlsx-Sheet1-Unnamed_1105

Genes (20): ACOT12 FGF10 HIF1AN OGDH PCDH17 PPARG RAB17 RAB2A RAB9A RNF19B RPS6KA1 RPS6KC1 SDHA TAOK1 TAP2 UBE2A UBE2K WFS1 YBX3 ZBTB26
Column: 12864_2024_10508_MOESM4_ESM.xlsx-Sheet1-Unnamed_1106

Genes (20): ACVR1B FGF17 HIP1 OGDHL PCDH18 PPRC1 RAB19 RAB30 RAB9B RNF2 RPS6KA2 RPS6KL1 SEPHS1 TAOK3 TDRD12 UBE2B UBE2R2 WHAMM YY1 ZBTB38
Column: 12864_2024_10508_MOESM4_ESM.xlsx-Sheet1-Unnamed_1107

Genes (19): ADCY6 FGF21 HIP1R OGFOD1 PCDH19 PSIP1 RAB1A RAB31 RABL3 RNF214 RPS6KA3 RRAGA TARS2 TNK1 UBE2C UCK1 WWC1 ZBED5 ZCCHC17
Column: 12864_2024_10508_MOESM4_ESM.xlsx-Sheet1-Unnamed_1108

Genes (21): AGAP2 FLNA HIPK1 LONP1 OGFOD2 PCDH20 RAB20 RAB33A RAC1 RARG RNF216 RPS6KA4 RRAGB SGK1 TBCK TOR1A UBE2D2 UCK2 WWC2 ZBP1 ZDHHC17
Column: 12864_2024_10508_MOESM4_ESM.xlsx-Sheet1-Unnamed_1109

Genes (21): AKT2 FLRT3 HIPK2 MAP2K1 OGFOD3 PCDH7 RAB21 RAB37 RAC2 RELB RNF217 RPS6KA5 RRAGD SGK2 TCP1 TOR3A UBE2D4 UHMK1 WWC3 ZBTB10 ZDHHC2
Column: 12864_2024_10508_MOESM4_ESM.xlsx-Sheet1-Unnamed_1110

Genes (21): ARF1 FNTA HIPK3 MAP3K12 OIP5 PCDH9 RAB22A RAB38 RACGAP1 RFX1 RNF220 RPS6KA6 RRAS2 SHPRH TDG TRPM4 UBE2E2 ULK1 WWOX ZBTB11 ZFYVE27
Column: 12864_2024_10508_MOESM4_ESM.xlsx-Sheet1-Unnamed_1111

Genes (21): ARF4 FRAT1 HK1 MAP3K5 OIT3 PCGF1 RAB23 RAB39A RAD17 RNF20 RNF25 RPS6KB1 RRM1 SIK1 TEC TSSK1B UBE2E3 ULK2 XIAP ZBTB16 ZHX2
Column: 12864_2024_10508_MOESM4_ESM.xlsx-Sheet1-Unnamed_1112

Genes (21): ARHGAP35 FXYD7 HK2 MAP3K6 OMA1 PCGF2 RAB26 RAB3B RAD50 RNF26 RPS6KB2 RSPO1 RUVBL2 SIK3 TEK TSSK4 UBE2F ULK4 XPO1 ZBTB18 ZHX3
Column: 12864_2024_10508_MOESM4_ESM.xlsx-Sheet1-Unnamed_1113

Genes (21): ARL10 GAPDH HMCN1 MAP4K1 OPTN PCGF3 RAB27A RAB3C RAD51 RNF38 RPS6KC1 RSPO2 SCRT1 SIL1 TESK1 TSSK6 UBE2G2 UPF1 XPO6 ZBTB2 ZNF174
Column: 12864_2024_10508_MOESM4_ESM.xlsx-Sheet1-Unnamed_1114

Genes (21): ATAD1 GAS6 HMCN2 MAPK12 OSGEPL1 PCGF5 RAB27B RAB40C RAD51B RNF41 RPS6KL1 RSPO3 SHOX2 SIRT1 TESK2 TUT1 UBE2H VCP XPO7 ZBTB20 ZNF24
Column: 12864_2024_10508_MOESM4_ESM.xlsx-Sheet1-Unnamed_1115

Genes (21): ATP13A2 GDF5 HMGCLL1 MAPK14 OTOF PCGF6 RAB28 RAB43 RAD51D RNF43 RSBN1 RSPO4 SIN3B SIRT2 TEX14 TWNK UBE2I VPS4B XPOT ZBTB21 ZNF318
Column: 12864_2024_10508_MOESM4_ESM.xlsx-Sheet1-Unnamed_1116

Genes (21): ATP1A3 DDI2 GDI1 HMOX2 MAPKAPK5 OTOL1 PCK1 RAB29 RAB5C RAD54B RNF6 RTCA SIRT4 SNW1 TGFBR1 UBA3 UBE2K VRK1 YES1 ZBTB26 ZNF408
Column: 12864_2024_10508_MOESM4_ESM.xlsx-Sheet1-Unnamed_1117

Genes (21): ATP2A2 GH1 HNF4G MDN1 OTUD7A PCK2 RAB2A RAB6A RAD54L RNFT1 RTCB RYK SIRT5 SOX4 TGFBR2 UBE2L3 UBE2R2 VRK2 YOD1 ZBTB3 ZNF618
Column: 12864_2024_10508_MOESM4_ESM.xlsx-Sheet1-Unnamed_1118

Genes (21): BCS1L GLMN HNRNPU MMAB OVOL2 PCP4 RAB30 RAB6B RALA RNMT RTN4R SAE1 SIRT7 SP1 TGM2 UBE2T UCK1 VRK3 YTHDC2 ZBTB33 ZNF792
Column: 12864_2024_10508_MOESM4_ESM.xlsx-Sheet1-Unnamed_1119

Genes (21): BMS1 GMFG HPCA MSH4 P3H1 PDCD6 RAB31 RAB7A RALB ROCK1 RTN4RL1 SBK1 SLC22A4 SREBF1 THG1L UCK2 ULK3 VWA8 YWHAB ZBTB34 ZNHIT6
Column: 12864_2024_10508_MOESM4_ESM.xlsx-Sheet1-Unnamed_1120

Genes (21): BRSK1 GMIP HPCAL1 MVK P3H2 PDE10A RAB33A RAB7B RAN ROCK2 RUNX1 SCPEP1 SLC22A5 STAT2 TIE1 UHMK1 VPS4A WARS2 YWHAZ ZBTB37 ZP2
Column: 12864_2024_10508_MOESM4_ESM.xlsx-Sheet1-Unnamed_1121

Genes (21): CAMK1 GNRH1 HPCAL4 MYO1F P4HA1 PDE11A RAB37 RAB8A RAP1A ROR1 RUNX2 SCRN1 SLFN11 STAT6 TK2 ULK1 WEE1 WNK1 ZBTB38 ZBTB7A ZP4
Column: 12864_2024_10508_MOESM4_ESM.xlsx-Sheet1-Unnamed_1122

Genes (20): CARNS1 GPHA2 HPGDS NADK2 P4HA2 PDE1A RAB38 RAB8B RAP1B ROR2 RUNX3 SCYL2 SLK SYMPK TKFC ULK2 WEE2 ZBTB43 ZC3HC1 ZRSR2
Column: 12864_2024_10508_MOESM4_ESM.xlsx-Sheet1-Unnamed_1123

Genes (20): ABCB10 CCT3 GPRC5B HPRT1 NAT10 P4HA3 PDE1C RAB39A RAB9A RAP2C ROS1 RUVBL1 SCYL3 SMARCA1 TAF12 TLK1 ULK4 WNK2 ZBTB46 ZFHX3
Column: 12864_2024_10508_MOESM4_ESM.xlsx-Sheet1-Unnamed_1124

Genes (20): ACADM CCT4 GRPEL2 HPX NDUFS2 PADI1 PDE2A RAB3B RAB9B RAPGEF4 RPN1 RYK SEC11C SMARCA4 TAF5L TLK2 UPF1 WNK3 ZBTB47 ZFYVE26
Column: 12864_2024_10508_MOESM4_ESM.xlsx-Sheet1-Unnamed_1125

Genes (20): ACADVL CCT5 GUCA1A HRG NDUFV1 PADI2 PDE3A RAB3C RABL3 RAPGEF6 RPS6KA1 SAMHD1 SENP1 SMARCA5 TAF6L TNIK VCP WNK4 ZBTB49 ZMYM2
Column: 12864_2024_10508_MOESM4_ESM.xlsx-Sheet1-Unnamed_1126

Genes (20): ACHE CCT7 HEXIM2 HSD17B1 NEK4 PADI3 PDE3B RAB40C RAC1 RARA RPS6KA2 SAR1A SENP2 SMARCAD1 TBR1 TNK2 VPS4B WRN ZBTB5 ZMYND15
Column: 12864_2024_10508_MOESM4_ESM.xlsx-Sheet1-Unnamed_1127

Genes (19): ACOT12 CDK11B HSP90AB1 HSPA5 PADI4 PDE4B RAB43 RAC2 RARS2 RPS6KA3 SARS2 SENP5 SMARCAL1 TBX1 TOP2A VRK1 WRNIP1 ZBTB6 ZNF346
Column: 12864_2024_10508_MOESM4_ESM.xlsx-Sheet1-Unnamed_1128

Genes (20): ACTG1 CDK17 HSPA8 HSPBP1 NOS3 PADI6 PDE4D RAB5C RAD50 RASEF RPS6KA4 SBK1 SENP6 SMC1A TBX2 TOP2B VRK2 XRCC2 ZBTB7A ZNF483
Column: 12864_2024_10508_MOESM4_ESM.xlsx-Sheet1-Unnamed_1129

Genes (20): ACTN3 CHD4 HSPA9 HTR2B NRBP1 PAH PDE5A RAB6A RAD9A RASL10A RPS6KA5 SCARB1 SENP7 SMC1B TBX6 TOR2A VRK3 XRCC6 ZBTB7C ZNHIT6
Column: 12864_2024_10508_MOESM4_ESM.xlsx-Sheet1-Unnamed_1130

Genes (20): ACTN4 CHD8 HSPE1 HYAL2 NTPCR PAM PDE6A RAB6B RALA RASL10B RPS6KA6 SCYL2 SENP8 SMC2 TCF7 TP53RK VWA8 XYLB ZBTB8A ZP2
Column: 12864_2024_10508_MOESM4_ESM.xlsx-Sheet1-Unnamed_1131

Genes (20): ADA2 CHTF18 HSPG2 ID3 NUBP2 PAMR1 PDE6C RAB7A RALB RASL11A RPS6KB1 SCYL3 SETBP1 SMC3 TEAD3 TPK1 WARS2 YARS2 ZC3H12A ZP3
Column: 12864_2024_10508_MOESM4_ESM.xlsx-Sheet1-Unnamed_1132

Genes (19): ADORA2A CIITA HSPH1 OXSR1 PAN3 PDE7A RAB7B RAN RASL11B RPS6KB2 SDCBP SETD1A SMC5 TFAP4 TRAP1 WEE1 YES1 ZC3H8 ZP4
Column: 12864_2024_10508_MOESM4_ESM.xlsx-Sheet1-Unnamed_1133

Genes (20): ADRA1D CKMT1A HTR1B IFNB1 P2RX2 PAPOLA PDE7B RAB8A RAP1A RASL12 RPS6KC1 SELE SETD2 SMCHD1 TFDP1 TRIB1 WEE2 YTHDC2 ZCCHC3 ZPR1
Column: 12864_2024_10508_MOESM4_ESM.xlsx-Sheet1-Unnamed_1134

Genes (19): ACD ADSL CLK3 HTR1D P2RY1 PAPOLG PDE8A RAB8B RAP1B RBKS RPS6KL1 SELP SETD3 SMG1 THAP11 TRIB2 WNK2 ZEB1 ZRANB3
Column: 12864_2024_10508_MOESM4_ESM.xlsx-Sheet1-Unnamed_1135

Genes (19): AARS2 ACTG1 AGXT CLK4 HTR1E METTL25B PANK2 PAPPA2 PDE8B RAB9A RAP2C RBP1 SEPHS1 SETD4 SNRK TLE2 TRIM23 WNK3 ZEB2
Column: 12864_2024_10508_MOESM4_ESM.xlsx-Sheet1-Unnamed_1136

Genes (19): ABCB10 ADAMTS4 ALAD CLP1 HTR1F IFNK PARK7 PASK PDE9A RAB9B RASEF RBP2 RYK SETD7 SNRNP200 TLE6 TRIO WNK4 ZFAND3
Column: 12864_2024_10508_MOESM4_ESM.xlsx-Sheet1-Unnamed_1137

Genes (19): ABCB6 ADCY6 ALDH3A2 DDX17 HTR2A PARN PDE4A PDLIM1 RABL3 RASL10A RBP7 SAT1 SERPINC1 SETDB2 SOAT1 TMF1 TRIT1 WRN ZFAND5
Column: 12864_2024_10508_MOESM4_ESM.xlsx-Sheet1-Unnamed_1138

Genes (20): ABCB8 ADORA2A ALS2CL DDX23 HTR2C IL12A PARP1 PDK1 PDLIM5 RAC1 RASL10B RECQL5 SBK1 SERPINE2 SFRP1 SORD TRIM32 TRPM6 WRNIP1 ZFAND6
Column: 12864_2024_10508_MOESM4_ESM.xlsx-Sheet1-Unnamed_1139

Genes (20): ABCC10 AKAP5 ANGPTL7 DDX27 HTR3A IL17F PC PDLIM7 PEX1 RAC2 RASL11A RELA SCYL2 SFRP1 SGK1 SPAST TRPM7 TWIST1 XRCC2 ZFAT
Column: 12864_2024_10508_MOESM4_ESM.xlsx-Sheet1-Unnamed_1140

Genes (20): ABCC3 AFG2A AKAP8 APCDD1 DDX28 HUNK IL2 PCCA PDP1 PEX6 RAD17 RASL11B REM1 SCYL3 SGK1 SGK2 TTBK1 USF1 XRCC6 ZFHX2
Column: 12864_2024_10508_MOESM4_ESM.xlsx-Sheet1-Unnamed_1141

Genes (20): ACADVL AFG2B ALS2CL APCS DDX39A HYOU1 IL21 PCDH1 PDXK PHKG1 RAD50 RASL12 RERG SELENOI SGK2 SH3RF1 TTBK2 USF2 XYLB ZFHX3
Column: 12864_2024_10508_MOESM4_ESM.xlsx-Sheet1-Unnamed_1142

Genes (20): ACOT12 ANKRA2 APLP1 DDX4 IARS2 IL5 PCDH10 PDXP PIM1 RAD51 RBBP8 RERGL SEPHS1 SH3RF2 SHH SPEG TTF2 USP22 YARS2 ZFHX4
Column: 12864_2024_10508_MOESM4_ESM.xlsx-Sheet1-Unnamed_1143

Genes (20): ACVR1B AP2A1 APOA2 DDX46 IDE INHA PCDH11X PDZRN3 PKLR RAD51B RBBP9 RFC1 SEPSECS SH3RF3 SHPRH SPG7 TTK WNT3A YES1 ZFP1
Column: 12864_2024_10508_MOESM4_ESM.xlsx-Sheet1-Unnamed_1144

Genes (20): ADCY6 AP3M1 AQP3 DDX51 IDH1 INHBC PCDH12 PDZRN4 PKN1 RAD51D RCE1 RFC2 SETBP1 SHH SIK1 SPHK1 TTLL9 YTHDC2 ZBTB1 ZFP14
Column: 12864_2024_10508_MOESM4_ESM.xlsx-Sheet1-Unnamed_1145

Genes (20): AGAP2 APBA3 ASGR1 DGKQ IDH2 ITGB1BP1 PCDH15 PEF1 PLK1 RAD54B RECQL5 RFC4 SETD1A SHPRH SIK3 SPO11 TUBA4A ZBTB14 ZFP37 ZRANB3
Column: 12864_2024_10508_MOESM4_ESM.xlsx-Sheet1-Unnamed_1146

Genes (20): AARS2 AKT2 APBB1 ATF2 DHX16 IDH3G ITIH1 PCDH17 PEG10 PLXNA3 RAD54L RELN RFC5 SETD2 SIAH1 SLC22A4 SQLE TUBAL3 ZBTB17 ZFP62
Column: 12864_2024_10508_MOESM4_ESM.xlsx-Sheet1-Unnamed_1147

Genes (20): ABCB10 APH1A ARF1 BAIAP2 DHX29 IDNK ITIH3 PCDH18 PEPD PLXND1 RALA REM1 RFK SETD3 SIAH2 SLC22A5 SQOR TUBB1 ZBTB24 ZFP92
Column: 12864_2024_10508_MOESM4_ESM.xlsx-Sheet1-Unnamed_1148

Genes (20): ABCB6 APOA2 ARF4 BAX DHX34 IDO1 ITIH4 PCDH19 PEX2 PRKAA1 RALB REN RHEB SETD4 SIK1 SLFN11 SRC TWF1 ZBTB25 ZFPM2
Column: 12864_2024_10508_MOESM4_ESM.xlsx-Sheet1-Unnamed_1149

Genes (20): ABCB8 ARHGAP35 ARIH2 BCL10 DHX38 IDO2 KATNB1 PCDH20 PFKL PRKD2 RAN RERG RHEBL1 SETD7 SIK3 SLIT1 SRCAP TXK ZBTB32 ZFX
Column: 12864_2024_10508_MOESM4_ESM.xlsx-Sheet1-Unnamed_1150

Genes (20): ABCC10 ARL10 BCL2L1 DCPH1 DHX57 IDS KCNIP2 PCDH7 PFKM PRKD3 RAP1A RERGL RHOA SETDB2 SIRT1 SLIT2 SRL TYK2 ZBTB39 ZHX1
Column: 12864_2024_10508_MOESM4_ESM.xlsx-Sheet1-Unnamed_1151

Genes (20): ABCC3 ATAD1 ATF2 BOK DIRAS1 IFI44 KCNS1 PCDH9 PFKP PSMC4 RAP1B REXO2 RHOB SGK1 SIRT2 SLIT3 SRP54 TYRO3 ZBTB48 ZHX2
Column: 12864_2024_10508_MOESM4_ESM.xlsx-Sheet1-Unnamed_1152

Paper: PMC11167949 (part 20 of 24)
